Paper: PMC4265769
Source: Rummagene, which extracts columns of genes from supplementary tables. Genes are given as human symbols even where the study used another organism, and not in the table's order.

Column: mv-v20-1643.nxml--Gene_symbol
Caption: Tree shrew-specific quantitative PCR (qPCR) primers were designed for 55 genes of interest (**Table 1**)  Genes examined, divided into functional categories, with cellular location of the protein encoded by the geneSignaling − Cell surfaceACVRL1FGFR2NPR3SDC2TGFBR3TRPV4UNC5BEFNA1Signaling − Cytoskeleton relatedANXA1ANXA2CAPN2CAPNS1GJA1ACTA2NGEFSignaling − Transcription regulatorsHIF1ARARBRXRBVDRSignaling − SecretedANGPTL7IGF1IGF2IL18PENKTGFB1TGFB2TGFBISignaling − MatricellularCTGFCYR61FBLN1NOVSPARCSPP1THBS1THBS2TNCWISP1MPs / TIMPsADAMTS5MMP2MMP14TIMP1TIMP2TIMP3
Genes (42): ACTA2, ACVRL1, ADAMTS5, ANGPTL7, ANXA1, ANXA2, CAPN2, CAPNS1, CCN1, CCN2, CCN4, EFNA1, FBLN1, FGFR2, GJA1, HIF1A, IGF1, IGF2, IL18, MMP14, MMP2, NGEF, NPR3, PENK, RARB, RXRB, SDC2, SPARC, SPP1, TGFB1, TGFB2, TGFBI, TGFBR3, THBS1, THBS2, TIMP1, TIMP2, TIMP3, TNC, TRPV4, UNC5B, VDR
